Source: Rummagene, which extracts columns of genes from supplementary tables. Genes are given as human symbols even where the study used another organism, and not in the table's order.

Genes (44): ANXA1 C1QBP CALR CCT4 CCT8 CD59 CLIC4 COPG1 CSE1L EIF5A ENO1 ERO1A FASN FKBP10 G6PD GANAB GPI HSPA5 HSPD1 HYOU1 LAMP2 LDHA LRPPRC MT1G P4HA1 P4HA2 P4HB PCBP2 PDIA3 PDIA6 PGD PHGDH PKM PPIA PPIB PRDX5 RAB1A SERPINH1 TLN1 TPI1 TXNDC5 UAP1 UCHL1 UGGT1
Column: ijms-22-02384.nxml--Protein_ID
Caption: protocol represented drastic alterations of the cell’s environment, a number of motifs remained unaltered (**Table 1**)  Proteins which expression was maintained throughout the course of hypoxia/hypothermia and reoxygenationPeptidyl-proline modificationFKBP10P4HA1P4HA2P4HBPPIAPPIBPeptidyl-asparagine modificationCALRGANABPDIA3UAP1UGGT1Protein foldingCCT4CCT8ERO1AHSPA5HSPD1PDIA6TXNDC5TLN1HYOU1SERPINH1Cellular response to metal ionCLIC4FASNMT1GGlucose catabolic processENO1G6PDGPILDHAPGDPHGDHPKMTPI1PRDX5Protein stabilizationLAMP2Microtubule-based transportCOPG1LRPPRCRAB1AUCHL1Protein export from the nucleusCSE1LEIF5ARegulation of acute inflammatory responseANXA1C1QBPCD59PCBP2

Paper: PMC7956856
